Paper: PMC10158601
Gene lists read by software from the paper's tables and supplementary files (Rummagene). Names were converted to human gene symbols, whatever the organism studied; row order is not kept.

Column: Data_Sheet_1.docx-0-3_Reverse_primers
Caption: a MOI between 1 and 5. The lentiviral transduced genes used are listed in **Supplementary Table S1**  Click here for additional data file
Genes (20): JUN ID1 ID4 SOX2 SUZ12 BMI1 MYB PTPN11 ID3 BCL2 RHOA MYC EZH2 E2F1 YAP1 HOXA9 ID2 GLI1 NFE2L2 KLF4

Column: Data_Sheet_1.docx-1-GFAP
Caption: a MOI between 1 and 5. The lentiviral transduced genes used are listed in **Supplementary Table S1**  Click here for additional data file
Genes (5): GFAP PLP1 CCL2 SOX10 GAPDH
